Paper: PMC5880751
Gene lists read by software from the paper's tables and supplementary files (Rummagene). Names were converted to human gene symbols, whatever the organism studied; row order is not kept.

Column: v1.xml-Table_3-Target_1
Genes (13): CRK, DKK1, FGF18, FST, PRKACA, RAC1, SHC1, SMAD2, SMAD3, SPTAN1, TLR4, TNFRSF11A, UBE2N
